Paper: PMC12759110
Source: Rummagene, which extracts columns of genes from supplementary tables. Genes are given as human symbols even where the study used another organism, and not in the table's order.

Column: ACEL-25-e70343-s004.xlsx-Sgained_genes-Unnamed_0
Genes (517): ABCB1 ABCC9 ABTB3 ACCS ACER2 ACKR3 ACVR1C ADAM20 ADAMTS14 ADAMTS19 ADAMTS5 ADCY10 ADCY5 ADSS1 ADTRP AGAP6 AHNAK2 AK4 ALDH5A1 ALS2CL AMPD3 ANGPTL4 ANK1 ANKFN1 ANKRD1 ANKRD24 ANKRD37 ANO2 ANXA3 AOC2 AOX1 APBB1IP APLP1 ARFGEF3 ARHGEF16 ARHGEF4 ARL4C ART3 ASAH1 ASPN ATP2C2 ATP6V0A1 ATP7B B4GALT4 BCL2L1 BHLHE40 BHLHE41 BPGM BRSK2 BST1 C12orf60 C19orf18 C2orf92 C5orf46 C8orf34 CACNB4 CALD1 CATSPER2 CCDC136 CCDC14 CCDC148 CCDC68 CCDC81 CCDC9B CCN2 CCND1 CCND2 CCNI2 CCR7 CD36 CDH10 CDH13 CDH2 CDK18 CDK5R1 CDKL4 CDKN1A CDS1 CENATAC CEP290 CFAP299 CFAP43 CFAP57 CFAP58 CFAP70 CHD5 CHN2 CHST7 CLCA2 CLDN1 CLEC2B CLGN CLTCL1 CNNM1 COBLL1 COL12A1 COL4A3 COL4A4 COL8A1 COX17 CPE CPEB1 CPEB2 CPNE7 CPNE8 CRACD CREB5 CREG1 CRISPLD1 CRYM CSRNP3 CYB5R1 CYGB CYP26B1 CYYR1 DBNDD1 DCBLD2 DGKA DGKI DNAH3 DNAI3 DNAJB4 DOCK3 DOCK8 DOCK9 DRC11 DSP DUSP1 DUSP8 DYNC1I1 DYNLT3 DYSF EDIL3 EDN1 EEF1A2 EGF EHF ENC1 ENPP4 EPB41L4A EPDR1 EPN3 ERBB4 ERGIC1 ERV3-1 EXTL1 F3 FAM124A FAM149A FAM219A FAM221A FAM47E FANK1 FAT1 FAT3 FBN1 FBXL16 FBXL2 FBXO32 FER1L5 FGF14 FGF9 FHIT FILIP1L FLNC FLRT3 FOXE1 FRMD5 FRMPD4 FSD2 FTCDNL1 FYB1 GAD1 GADD45A GALNT5 GARIN1A GAS6 GASK1B GCNT2 GCSAM GDF15 GJA5 GLRB GLS GM2A GNA14 GNG7 GOLGA8A GOLGA8B GPLD1 GPR155 GPR75 GPRC5A GPRC5C GREB1L GRIP1 GSDMB GSDME GUCY1A2 GYS1 HBEGF HDAC9 HERC5 HHIP HK2 HKDC1 HSD17B2 HSD17B7 HSD17B8 HSPB8 HTR2A HYDIN IFI6 IFITM10 IGF1 IGFBP3 IGFBP5 INHA INHBA INPP5D ITGA6 IVNS1ABP JAKMIP3 JAM2 JPH1 KCNB1 KCNB2 KCND2 KCNE1 KCNJ12 KCNJ8 KCTD16 KCTD4 KIAA1671 KIF13B KIF21A KIF5A KLHL30 KRT34 KRT80 KSR2 L1CAM LACTB LAMA1 LAMA3 LAMC2 LANCL3 LIF LIMK2 LIPH LOC102724428 LONRF2 LOX LOXL2 LRGUK LRP2 LRP2BP LSMEM1 LTB4R LUZP2 LZTS3 MACIR MACROD2 MAGIX MANBA MAP3K7CL MAP3K9 MARK1 MASP2 MAST4 MCTP1 MFAP3L MGAM MGARP MPP7 MRPS6 MTCL3 MUC19 MX1 MYO1E MYO3B MYOZ2 MYT1L N4BP2L1 NABP1 NALF1 NCKAP5 NEDD4L NEK10 NFKBIZ NIBAN3 NIPAL3 NOMO3 NOX4 NPAS1 NPC2 NRG1 NRXN3 NT5C1B NTN4 OAS1 OAS2 OCIAD2 OCLN ODAD2 OLR1 ORMDL1 OSTM1 OTUD3 OVCH2 OVGP1 PADI1 PADI2 PALMD PAM PAPPA PAPPA2 PAPSS2 PARD6G PCDH10 PCDH9 PCDHA1 PCDHA10 PCDHA11 PCDHA12 PCDHA13 PCDHA2 PCDHA3 PCDHA4 PCDHA5 PCDHA6 PCDHA7 PCDHA8 PCDHA9 PCDHAC1 PCDHAC2 PCDHB16 PCLO PCSK1 PCSK5 PCYOX1 PDE11A PDE4B PDGFC PDZD4 PERP PFKFB4 PGAM2 PGM5 PIK3IP1 PILRB PLAT PLCB4 PLCXD2 PLEKHA1 PLEKHG5 PLEKHH2 PLOD2 PLPP4 PLXDC2 PLXNA3 PLXNB3 PMEL PMEPA1 POPDC2 PPFIA4 PPM1H PPP1R9A PPP2R5B PRAG1 PRDM6 PREX2 PRICKLE4 PRKN PRR5L PRRG4 PRSS23 PSG11 PSG6 PSG7 PSG8 PSG9 PTCHD4 PTPRB PTPRO PTPRR PZP RAB3IP RAB6B RASEF RASGRP3 RBFOX1 RCAN1 RENBP RETREG1 RGS7BP RIMS1 RND3 RNF122 RNF141 RRAGD RRM2B RTN1 RUBCNL RUNDC3A RUNDC3B RUSC2 RXFP1 SAMD4A SAT1 SAXO2 SCAMP5 SCN2A SCN3B SCN9A SEC31B SEMA3A SEMA3E SERPINE1 SERPINI1 SGCZ SGIP1 SH3GL2 SH3RF2 SH3TC2 SHC2 SIK1 SIPA1L3 SLC16A6 SLC22A14 SLC25A4 SLC2A1 SLC31A2 SLC38A11 SLC43A2 SLC47A1 SLC4A4 SLC5A3 SLC67A1 SLC6A17 SLC8A3 SMCO3 SMPD1 SMURF2 SNTG2 SNX25 SPON1 SPP1 SPRY3 SRGAP3 ST3GAL6 STAT4 STC2 STOX2 STX1B SYNDIG1 SYNPO2 SYNPO2L SYT1 SYT16 SYTL5 TACR2 TAF13 TES TEX9 TG TGFA TGFB2 TIGAR TLCD4 TLL2 TLR4 TMC1 TMEFF2 TMEM144 TMEM178A TMEM178B TMEM217 TMEM252 TMEM255B TMEM51 TMEM52B TNFRSF10A TNFRSF10C TNFRSF10D TNFRSF25 TRIM36 TSPAN10 TSPAN13 TTC9 TUBA4A UAP1 UNC13A USH2A VMP1 VWCE WDR17 WSB1 WWC2 ZDHHC17 ZGLP1 ZNF117 ZNF208 ZNF429 ZNF431 ZNF468 ZNF474 ZNF493 ZNF528 ZNF600 ZNF626 ZNF682 ZNF737 ZNF738 ZNF841 ZNF91 ZSWIM5

Column: ACEL-25-e70343-s004.xlsx-Slost_genes-Unnamed_0
Genes (565): ABCA6 ACTA2 ACTG2 ACVRL1 ADA2 ADAMTS4 ADGRA2 ADGRG6 ADGRL4 ADH1B ADM2 AEBP1 AFF2 AMOT ANKRD18B ANLN APCDD1 APCDD1L APOBEC3A_B APOBEC3G APOD APOL3 APOL6 ARHGAP11A ARHGAP26 ARHGAP6 ARHGEF19 ARPC1B ASF1B ASNS ASPM ASS1 ATAD2 ATP8B4 AURKA AURKB B3GALT2 B3GNT8 BAALC BARD1 BCAM BCAT1 BCL11A BCL2 BDKRB2 BGN BIRC3 BIRC5 BLM BNC1 BRCA1 BRIP1 BTN3A1 BTN3A2 BUB1 BUB1B BUB1B-PAK6 C18orf54 C1R C3orf70 C5 C8orf88 CADPS2 CAMK2A CAPG CARD10 CASP1 CBR3 CBX2 CCDC15 CCNA2 CCNF CD83 CD9 CDC20 CDC25C CDC42EP3 CDC42EP4 CDC45 CDC6 CDC7 CDCA2 CDCA3 CDCA4 CDCA5 CDCA7 CDCA8 CDH3 CDK1 CDKN2C CDT1 CENPA CENPF CENPH CENPI CENPK CENPM CENPQ CENPU CENPW CEP55 CFB CHAF1B CHDH CHEK1 CHN1 CHRM2 CHRM3 CHST11 CIP2A CIT CKAP2L CLDN11 CLMP CLSPN CNN2 CNTLN COL5A3 COL6A1 COL6A2 COLEC12 CPNE2 CRABP2 CRIP2 CSGALNACT1 CTHRC1 CTSC CXCL12 CYP1B1 CYP7B1 DBNDD2 DCHS1 DCLRE1B DCN DDIAS DDIT4 DEK DEPDC1 DEPDC1B DHRS4 DHRS4L2 DLG3 DLGAP5 DMC1 DPYSL3 DSCC1 DTL E2F2 E2F8 EBF4 ECHDC3 EDNRA EEIG2 EEPD1 EFHC2 EGR1 EHD3 EIF4EBP1 ELFN1 ELOVL2 EML1 EMP2 ENPP1 ENPP2 EPHA4 EPHA7 EPHB2 ERCC6L ESCO2 ESPL1 EXO1 EYA2 EZH2 F2RL2 FAIM2 FAM111B FAM162B FAM167A FAM20A FANCD2 FANCD2OS FANCE FANCG FBL FBN2 FBXO5 FEN1 FERMT1 FHL3 FIGNL1 FILIP1 FKBP5 FLT3LG FLVCR2 FMO3 FMOD FNDC5 FOXM1 FSD1 GABRG3 GALNT14 GAS7 GBP1 GDF5 GFPT2 GINS1 GINS2 GINS4 GLDN GLI3 GLUL GNG2 GPC6 GPR39 GPR63 GREB1 GREM2 GRIA1 GTSE1 GUCY1A1 GUCY1B1 GYPC H1-10 H2AX H3C4 HAND2 HAS2 HAUS8 HELLS HJURP HMGA1 HMGB2 HMMR HNMT HPSE HRH1 HTRA3 IGF2 IGF2BP3 IHO1 IL11 IL15 IL15RA IL1R1 IL1RAPL1 IL27RA IL32 IL7R INS-IGF2 IQGAP3 IRF1 IRX3 ISLR ITPR3 KAZALD1 KBTBD11 KCNG1 KCNJ3 KCNK2 KCTD12 KCTD15 KIAA1755 KIF11 KIF14 KIF15 KIF18A KIF18B KIF20A KIF20B KIF22 KIF23 KIF24 KIF26B KIF2C KIF4A KIFC1 KLF4 KLHL23 KNL1 KREMEN1 LBR LDB2 LIFR LIG1 LIN7A LIPI LMNB1 LOXL3 LPAR1 LRFN4 LRP4 LRRC61 LRRC8C LRRIQ1 LSAMP LTBP4 LXN LY75 MAD2L1 MAN1A1 MAP2K6 MAP3K5 MASP1 MATN2 MAZ MCM10 MCM2 MCM3 MCM4 MCM5 MCM6 MCM7 MCUB MDFIC MDK MELK MELTF MFAP2 MFAP4 MID1IP1 MKI67 MME MMP11 MN1 MROH5 MSC MSH2 MTHFD2 MTSS2 MYBL2 MYLIP N4BP2 NAPRT NCAM2 NCAPG NCAPG2 NCAPH NDC80 NECAB1 NEIL3 NEK2 NEMP2 NETO1 NETO2 NEURL1B NFIA NFIB NHS NLGN1 NLGN4X NQO1 NR4A3 NTM NUF2 NUSAP1 OIP5 OLFM2 OLFML2A OLFML3 ORC1 PAK3 PAQR4 PAQR8 PARP1 PARPBP PBK PCBP3 PCDH18 PCK2 PCLAF PCOLCE PDE7B PDGFRA PELI2 PHF19 PHGDH PHYHD1 PIEZO2 PIMREG PITX1 PKMYT1 PKN3 PLAC9 PLCL2 PLEK2 PLEKHA6 PLK1 PLK4 PLP2 PLPP3 PLPPR4 PMAIP1 PODNL1 POLD1 POLQ POSTN PPP2R5A PRC1 PRDM16 PREX1 PRIM1 PRPS2 PRR11 PRRX2 PRSS3 PRTG PSAT1 PSMB10 PSRC1 PTER PTGS1 PTMA PTMS PTN PTPN13 PTTG1 PXMP2 RAB27A RAB3D RAC2 RACGAP1 RAD51AP1 RALGPS2 RARG RASL11A RASSF5 RBL1 RELB RFC2 RFC3 RFXANK RGS10 RGS2 RIBC2 RIN1 RMI1 RNASEH2A ROBO2 ROR2 RPL10A RPL18 RPL22L1 RPL39L RPS4X RPS6KA2 RPS6KA5 RRM1 RRM2 S1PR3 SACK1D SAPCD2 SCARA3 SCML2 SCN1B SECTM1 SELENBP1 SERPINF1 SESN3 SFMBT2 SFRP2 SGO1 SH3BP1 SHCBP1 SHMT1 SHMT2 SIGIRR SIPA1L2 SIX1 SKA1 SKA3 SLC10A6 SLC19A1 SLC1A3 SLC43A1 SLC43A3 SLC4A5 SLC6A9 SLC9A9 SLFN11 SLIT2 SMC4 SNTB2 SNX18 SOCS2 SOX11 SPAG5 SPATA17 SPC24 SPC25 SPHKAP SPSB1 SRPX SSX2IP ST3GAL1 STEAP3 STMN3 STRA6 SV2A SYN2 SYNE2 TACC3 TBX2 TBX4 TCF19 TCN2 TDRD9 TEAD2 TEAD4 TENT5B TENT5C TFAP2C TFAP4 TIMELESS TK1 TLE3 TLNRD1 TM4SF1 TMEM119 TMEM26 TMPO TMTC4 TNC TNFRSF19 TNFSF18 TOP2A TOX TPX2 TRABD2A TRERF1 TRIB3 TRIM47 TRIM59 TRIP13 TRNP1 TROAP TRPA1 TRPC3 TSHZ2 TSPAN16 TSPOAP1 TTC39B TTK TWIST1 TXLNB UBE2C UBE2T UHRF1 UNC5B USP1 VAT1L VWA5A WARS1 WDR62 WDR76 WNT2 WWC1 XKR5 ZBTB12 ZNF300 ZNF367 ZNF501 ZNF572 ZNF608 ZNF619 ZYG11A
